Source: Rummagene, which extracts columns of genes from supplementary tables. Genes are given as human symbols even where the study used another organism, and not in the table's order.

Genes (730): AARS1, ABCA5, ABCC3, ABCG2, ABL1, ACBD5, ACSL1, ACVR2A, ADAMDEC1, ADAMTSL4, ADAP2, ADCY3, ADI1, ADM, AEBP1, AFF3, AFTPH, AGO2, AGT, AHR, AIF1, AIMP1, AKR1C2, ALCAM, ALDH7A1, ALDOB, ALKBH3, ALKBH5, ALOX12B, ALOX5, ALOX5AP, AMIGO2, ANG, ANGPTL1, ANPEP, ANXA1, ANXA5, APLNR, APOBEC3C, APOBEC3F, AQP3, AQP7, ARC, ARF4, ARG1, ARHGAP12, ARHGAP32, ARHGAP39, ARMC10, ARSJ, ARSL, ASF1A, ASNS, ATF5, ATG10, ATG16L2, ATL1, ATP2A1, ATP5MC3, ATP6V1E1, AURKA, BAG1, BCL2A1, BCL3, BDH1, BET1, BID, BIRC5, BMAL1, BMI1, BMP2, BMPR1A, BNIP3, BPIFB2, BRCA2, BTN2A2, C10orf88, C11orf71, C1QC, C1S, C3, C5AR1, CA9, CABP4, CALCOCO2, CALCRL, CANX, CAPN1, CARHSP1, CASP8, CAV1, CAVIN1, CBS, CCL18, CCL2, CCL5, CCL7, CCN3, CCNA1, CCND1, CCNE1, CCR2, CCR5, CD14, CD163, CD22, CD37, CD44, CD5, CD86, CDC20, CDC26, CDC6, CDCA7L, CDH6, CDIPT, CDK2, CDK4, CDKN1C, CDKN2A, CDKN2C, CFAP100, CFH, CHD7, CHGB, CHI3L1, CHMP5, CHST6, CISD1, CKMT1B, CLEC5A, CMTM3, CNGA3, COL1A1, COL3A1, COL4A1, COL4A2, COMT, CORO6, CPA3, CPE, CPNE9, CRLF1, CRTAC1, CSRP1, CST4, CTIF, CTSD, CUX2, CX3CL1, CXCL1, CXCL10, CXCL11, CXCL9, CXCR3, CXCR4, CYB561D2, CYFIP1, CYGB, DAPK2, DCP2, DDAH2, DES, DGCR8, DIRAS3, DISP2, DKK1, DKK3, DLC1, DLL3, DNAI3, DNAJB6, DPP4, DRAM1, DRC2, DRG2, DSG2, DUSP10, DYNLT3, E2F1, ECE2, ECHS1, EDNRA, EDNRB, EFNB2, EGFR, EIF2AK4, EIF3D, EIF3H, EIF3I, EIF3K, EIF3L, EIF4A2, EIF4E1B, EIF4G3, ELF4, ELF5, ELN, EMC2, EMP1, ENO1, ENPP2, EPCIP, ERBB2, ERCC1, ETV2, EYA3, F2R, FAAH, FABP6, FAM162A, FANCA, FANCD2, FBXO17, FCER1G, FCGR2B, FCGRT, FDPS, FERMT1, FGF14, FGF2, FGF7, FGFR2, FHDC1, FHL2, FKBP1B, FKBP5, FLII, FLNC, FN1, FOSL2, FOXO1, FOXO3, FREM3, FTO, FXYD6, FZD3, FZD7, GABARAP, GABRD, GADD45A, GADD45G, GALM, GALNT4, GALR2, GAPDH, GATA5, GCDH, GCLC, GCLM, GDF11, GDNF, GEMIN5, GHR, GIT2, GKN1, GLA, GLB1, GLIPR1L1, GNG12, GNG13, GNG5, GNGT2, GNL1, GNMT, GNS, GPNMB, GPR162, GPR183, GPX7, GRAP2, GRB10, GRIA2, GRIA3, GRID2, GRIK2, GRM4, GRN, GSK3B, GSTT1, GUCA1A, H2AC8, H3C10, H3C4, HAVCR2, HCK, HDGF, HERC5, HES6, HIP1R, HK2, HK3, HLA-B, HLF, HMGCR, HMX1, HNF4G, HOXA11, HOXA13, HOXA5, HOXB13, HOXB2, HOXB4, HOXB7, HOXC10, HOXC11, HOXD10, HOXD11, HOXD4, HPX, HRH3, HSBP1, HSP90AB1, HSPA1A, HSPA1B, HSPA5, HSPB1, HSPBAP1, HTR2C, HYAL2, IBSP, ICAM1, ID4, IFIH1, IFIT5, IFNGR2, IGF2BP2, IGF2BP3, IGFBP2, IGFBP3, IGFBPL1, IGLL5, IGSF3, IKBKE, IL10, IL10RB, IL13RA2, IL17B, IL17D, IL17RA, IL24, IL4I1, IL6, INHBB, INSL3, IQSEC1, IRF9, IRS2, ISG20, ITGA3, ITGA6, ITGA7, ITGB2, ITGB4, ITGB7, ITPRIPL1, JAG1, JPH3, JUN, KCNB1, KCNF1, KCNJ10, KCNK3, KCNN4, KHDRBS2, KHNYN, KIF11, KLHDC1, KLRC2, KRT19, LAMP2, LARP1, LASP1NB, LBH, LDHA, LDHB, LENG9, LEP, LGALS8, LHX2, LHX6, LIF, LIFR, LMAN2L, LNPEP, LOXL1, LOXL3, LPAR5, LPCAT3, LPIN3, LRRC10, LRRC25, LRRK2, LRRTM2, LSM12, LUZP2, LY6E, LYVE1, MAD2L1, MAP1LC3A, MAP1LC3C, MAP2K3, MAP3K1, MAP3K14, MAP3K5, MAPK3, MAPK8, MAPK8IP1, MAVS, MBP, MCC, MCF2, MDK, MED29, MELK, MEOX2, MEPE, MET, METTL1, MKI67, MLPH, MMP1, MMP14, MMP2, MMP9, MNX1, MRM2, MROH8, MRRF, MSH2, MSI1, MSN, MSTN, MT1E, MT1X, MT3, MTDH, MTMR14, MTMR7, MTPN, MUL1, MX1, MYBPH, MYC, MYCN, MYD88, MYOD1, NAGA, NCAM2, NCBP1, NCKAP5, NCOA4, NDUFB2, NEDD9, NEFL, NEIL3, NELL1, NETO2, NFATC3, NFE2L2, NFIL3, NKX2-5, NKX3-1, NLRC5, NMB, NOL3, NOP2, NOX4, NPC1, NR1D1, NRG1, NRG3, NSUN4, NSUN5, NSUN6, NSUN7, NUDT11, NUDT16, OCLN, OLFM1, OPRK1, OSMR, OTP, OXTR, P4HB, PABPC3, PACSIN1, PAK1, PARVB, PAX6, PCDHB12, PCDHB8, PCNA, PCSK2, PDE8B, PDGFA, PDGFRA, PDK2, PDK3, PDK4, PDPN, PEA15, PGAM2, PGF, PGK1, PGM1, PHB2, PHKG1, PHYHIP, PI15, PICALM, PIK3C2G, PIK3CA, PIK3CB, PKLR, PKM, PLA2G5, PLAT, PLCG1, PLD3, PLEKHA4, PLOD1, PLOD2, PLTP, PML, PNRC2, POLE3, POM121, POMC, PON1, PON2, POSTN, PPARG, PPARGC1A, PPP2CB, PPP2R5A, PPP2R5C, PRKAA2, PRKAR2B, PRKCB, PRKCQ, PRKN, PROM1, PRRG1, PSMC2, PSMC6, PTAFR, PTCRA, PTEN, PTK6, PTPN2, PTPN6, PTPRN2, PXDN, PYGB, RAB33B, RAD18, RANBP17, RAP1B, RB1CC1, RBM15, RBM18, RBMX, RCAN2, RCSD1, RDM1, RFPL4B, RFXAP, RGS16, RHOC, RIPK2, RNF10, RNF185, RNF212, RPA3, RPL12, RPL36A, RPS19, RPS9, RRAGA, RRAGB, RRM2, RTN4, RTP5, RUBCNL, RUNX1, RYR3, S100A10, S100A16, S100A4, S100A8, S100A9, SAMTOR, SAR1A, SAT1, SCARA3, SCG3, SCG5, SCN3A, SDC1, SDC2, SDC4, SDHAF3, SDR16C5, SEMA3G, SEMA5A, SEMA6B, SERPINA3, SERPINE2, SETD2, SEZ6L, SFRP1, SFRP2, SFRP4, SFXN4, SH2B2, SIRPD, SIX1, SLC11A1, SLC12A4, SLC22A6, SLC25A19, SLC25A48, SLC27A3, SLC2A3, SLC2A4, SLC30A7, SLC41A2, SLC9A1, SMOC1, SMURF1, SNAI2, SNCA, SNUPN, SOCS1, SOCS3, SOD2, SP1, SP100, SP110, SPATA6, SPATS2L, SPP1, SSTR1, SSTR2, SSTR3, ST6GAL2, STAM, STAT1, STC1, STEAP2, STEAP3, STIMATE, STMN1, SUCLG1, SUPT20H, SUV39H2, SYK, TAGLN2, TAP1, TAS1R1, TBC1D19, TBC1D5, TBX5, TCIRG1, TCTA, TERT, TGFB1, TGFBR2, THBS2, THBS3, TIMM17A, TIMP4, TMEM233, TMEM237, TMEM26, TMSB15A, TMT1B, TNC, TNFRSF11B, TNFRSF14, TNFRSF1A, TNNT1, TOP2A, TP63, TP73, TPI1, TRIM13, TRIM22, TRIM38, TRIM5, TRIM67, TRMT112, TROAP, TSHR, TSPAN3, TTF2, TTYH3, UBE2N, UBE2NL, UBQLN4, UGCG, ULK1, VAMP8, VAV3, VCAM1, VDAC2, VEGFA, VIM, VTI1B, WDR4, WEE1, WNT6, WT1, WTAP, XIRP2, XRCC2, YTHDC1, YTHDF1, YTHDF2, YTHDF3, YWHAZ, ZBTB16, ZCCHC4, ZKSCAN3, ZNF117, ZNF217, ZNF22, ZNF423, ZSCAN20
Column: mmc3.xlsx-tableS3-Unnamed_5

Paper: PMC11269309
